Paper: PMC11182075
Gene lists read by software from the paper's tables and supplementary files (Rummagene). Names were converted to human gene symbols, whatever the organism studied; row order is not kept.

Column: IRNF_A_2360173_SM5687.docx-1-DE-RBPs
Genes (8): DDX60, IFIT3, ISG20, PARP12, RNASE6, SAMHD1, TLR8, WARS1

Column: IRNF_A_2360173_SM5687.docx-2-DE-RBPs
Genes (5): ISG20, RNASE6, SAMHD1, TLR8, WARS1
